Paper: PMC11168883
Gene lists read by software from the paper's tables and supplementary files (Rummagene). Names were converted to human gene symbols, whatever the organism studied; row order is not kept.

Column: v319.xml-TABLE_1-Family
Genes (6): IFNA1 IL6 IL10 TNF IL1B IL17A
